Source: Rummagene, which extracts columns of genes from supplementary tables. Genes are given as human symbols even where the study used another organism, and not in the table's order.

Genes (19): B2M, BCL10, BIRC3, ATXN7L1, BCL6, BCL11B, BCL2, ARID1A, CARD11, BCL11A, ARID2, ATXN1, ATM, BTG2, ATP6AP1, ARID1B, BRAF, BTG1, ATP6V1B2
Column: JHA2-7-e70449-s001.docx-0-ALK

Genes (19): CEBPA, CIITA, CCR4, CDKN2B, CD58, CD28, CD79A, CD70, CDKN2A, CDK4, CDKN2C, CCR7, CD274, CDKN1B, CREBBP, CD79B, CDK6, CCND1, CCND3
Column: JHA2-7-e70449-s001.docx-0-CBLB

Genes (19): EZH2, DTX1, CXCR4, EBF1, DDX3X, GNA13, EP300, FOXO1, CSNK2B, FYN, CSNK2A1, CTCF, EPHA7, GATA3, FAS, FOXP1, GPR183, DNMT3A, ETV6
Column: JHA2-7-e70449-s001.docx-0-CSNK1A1

Genes (19): KMT2D, ITPKB, KDM6A, JAK2, HLA-B, IRF2BP2, IRF8, HNRNPA2B1, IKBKB, KLF2, KMT2C, ID3, KLHL14, HLA-C, IKZF2, IRF4, JAK3, IDH2, MALT1
Column: JHA2-7-e70449-s001.docx-0-HLA-A

Genes (19): PIK3CD, PDCD1LG2, PAX5, PIK3R1, OSBPL10, PRDM1, PLCG1, NOTCH2, PIM1, NCOR1, NFKBIA, NOTCH1, PDCD1, NFKB2, NFKBIE, MYC, MYD88, PDE7B, POT1
Column: JHA2-7-e70449-s001.docx-0-MEF2B

Genes (19): SGK1, STAT3, S1PR1, RHOH, REL, SETD2, PRKCQ, SMARCA4, SOCS1, RRAGC, SPEN, RELA, RB1, PTEN, SETD1B, SKI, PTPN1, RHOA, PTPRC
Column: JHA2-7-e70449-s001.docx-0-PRKCB

Genes (19): ZFP36L2, TRAF5, YTHDF2, TP73, TRAF3, ZNF638, TRAF2, SYK, TP53, TNFAIP3, ZEB1, VAV1, STAT6, TBL1XR1, TET2, UBR5, TCF3, TNFRSF1B, TNFRSF14
Column: JHA2-7-e70449-s001.docx-0-STAT5B

Paper: PMC13717066
